Paper: PMC10856670
Source: Rummagene, which extracts columns of genes from supplementary tables. Genes are given as human symbols even where the study used another organism, and not in the table's order.

Column: jcm-13-00658.nxml-Table_3-Unnamed_0
Genes (8): EGFR, CD274, MLH1, ALDH1A1, MSH2, CD44, ERBB2, PROM1
